Paper: PMC10968730
Source: Rummagene, which extracts columns of genes from supplementary tables. Genes are given as human symbols even where the study used another organism, and not in the table's order.

Column: cimb-46-00169.nxml-Table_1-Defective_Gene
Genes (13): SGSH, NAGLU, ARSK, GNS, VPS33A, ARSG, HGSNAT, IDS, GLB1, HYAL1, IDUA, GUSB, ARSB

Column: cimb-46-00169.nxml-Table_3-Organellum
Genes (19): S100A3, CCZ1, YIPF5, PDE4DIP, SORBS3, CHPF, DMWD, ABHD5, MCM4, TIGAR, KIF13A, PDIA3, CPED1, VASN, SLC22A4, STS, BCAP29, RPN2, SDC2

Column: cimb-46-00169.nxml-Table_3-Selected_Genes
Genes (5): KIF13A, VASN, MICOS10, GOLGA2, ARL6IP6

Column: cimb-46-00169.nxml-Table_5-Gene
Genes (10): HSPB7, CLDN11, MFGE8, RPN2, ARL6IP6, SULF1, YIPF5, PDIA3, ABHD5, PDE4DIP
